Paper: PMC5496887
Source: Rummagene, which extracts columns of genes from supplementary tables. Genes are given as human symbols even where the study used another organism, and not in the table's order.

Column: 41598_2017_4847_MOESM4_ESM.xls-HUMAN_STRING-Unnamed_3
Caption: background set. Significant functional features were enriched based on all positive samples (Supplementary Table **S3**)  Table S3
Genes (619): ABCA1 ABCB1 ACTB ACTG1 ADIPOR1 AGO1 AGO2 AGRP AHR AICDA AIFM1 AKT1 AKT2 AKT3 ALB ANGPT1 ANGPT2 ANXA5 APAF1 APBB1 APC APOC3 APOE APP ARF6 ARNT ASCL1 ASF1A ASH2L ASXL1 ATF2 ATF3 ATF4 ATF6 ATIC ATM ATR AXIN1 BAX BBC3 BCL2 BCL2L1 BCL3 BCL6 BDNF BECN1 BGLAP BHLHE40 BICRA BMAL1 BMP2 BMP7 BNIP3 BRCA1 BRCA2 BRD4 BTRC CAMK2B CAMK2G CARM1 CASP1 CASP3 CASP8 CASP9 CAST CAT CBL CBX1 CBX5 CCAR2 CCNA1 CCNB1 CCND1 CCND2 CCND3 CCNE1 CCNT1 CCR2 CD34 CD4 CD40 CD82 CDC14A CDC25A CDC25C CDH1 CDH13 CDK16 CDK2 CDK4 CDK5 CDK5R1 CDK6 CDK9 CDKN1A CDKN1B CDKN1C CDKN2B CDSN CDX2 CEBPB CEBPD CEBPE CHD3 CHD4 CHEK2 CHUK CITED2 CLOCK CNTF COL2A1 CREB1 CREBBP CREM CRTC3 CRY1 CSF2 CSN1S1 CSNK1D CSNK1E CSNK2A1 CSNK2A2 CTBP1 CTBP2 CTCF CTNNB1 CTNND1 CUL1 CUL4A CXCL12 CXCR4 CXXC1 CYCS CYP1A1 DAXX DCT DDB1 DDB2 DDIT4 DDX5 DICER1 DMAP1 DNAH8 DNMT1 DNMT3A DNMT3B DNTT DOT1L DTX1 E2F1 E2F3 E2F4 E2F5 E4F1 EBF1 EDN1 EDNRB EFNB1 EGF EGFR EGLN3 EGR1 EIF2AK3 EIF4EBP1 ELAVL1 ELAVL2 EP300 EPAS1 EPHA2 EPO ERBB2 ERBB4 ERN1 ERO1A ERVW-1 ESR1 ESR2 ESRRA ETS1 ETS2 EZH2 FASLG FASN FAXDC2 FBXW7 FGF1 FGF19 FKBP1A FLT3LG FN1 FOS FOSB FOSL1 FOXA1 FOXM1 FOXO1 FOXO3 FOXO4 FOXP2 FOXP3 GADD45A GAPDH GATA2 GATA4 GCG GCK GFAP GPX1 GRB2 GSK3A GSK3B GSTA1 GSTA2 GSTA3 GSTA4 GSTP1 GTF2B H1-2 H1-3 H2AC20 H2AX H2BC1 H2BC15 H2BC18 H2BC21 H2BC5 HBG2 HCFC1 HDAC1 HDAC11 HDAC3 HDAC4 HDAC5 HDAC6 HDAC7 HDAC9 HEY1 HGF HIC1 HIF1A HINFP HK2 HMGA1 HMGB1 HMOX1 HMOX2 HNF4A HOXA5 HRAS HSP90AA1 HSPA4 HSPA8 HTT ID2 IFNA17 IFNA2 IFNA21 IGF1 IGF1R IGFBP1 IGFBP3 IL11 IL1A IL1B IL2 IL23R IL2RA IL3 IL6 IL6ST ILK ING1 ING3 ING4 INHBE INS-IGF2 INSR IRF1 IRS1 IRS2 JAK1 JAK2 JUN JUND KAT2A KAT2B KAT5 KDM1A KITLG KLF1 KLF10 KLF2 KLF4 KLF5 KLF6 KLF7 KLK3 KMT2D KMT5A KRAS KXD1 LATS2 LEF1 LEP LEPR LGALS3 LGALS4 LIF LIG4 LOX LPL MAML1 MAP1A MAP1B MAP2 MAP2K1 MAP2K4 MAP3K1 MAP3K21 MAP3K5 MAPK1 MAPK11 MAPK13 MAPK14 MAPK3 MAPK8 MAPKAP1 MAX MCM7 MDM4 MECP2 MED1 MED17 MEF2A MEF2C MEN1 MET MGMT MIF MITF MLH1 MMP1 MMP9 MNX1 MRE11 MSH2 MSH6 MSTN MT-CO1 MT3 MTA1 MTOR MXI1 MYC MYCN MYF5 MYH11 MYOCD MYOD1 MYOG NAMPT NANOG NCOA1 NCOA2 NCOA3 NCOA6 NCOR1 NCOR2 NEDD4 NFATC2 NFE2L2 NFIB NFKB1 NFKBIA NFKBIB NGF NHERF1 NHERF2 NLK NMNAT1 NONO NOS3 NOTCH1 NPAS2 NPM1 NPY NR0B2 NR1D1 NR2C2 NR3C1 NR5A1 NR5A2 NRAS NRF1 NRIP1 NUCLEOLIN OGT OSM P4HA1 PAK1 PAK4 PARD6A PARP1 PAX3 PAX5 PCK1 PCK2 PCNA PDCD4 PDGFB PDK2 PDPK1 PER2 PGR PI3 PIAS1 PIAS3 PIAS4 PIK3CA PIK3CB PIK3CD PIK3CG PIN1 PKM PKN1 PLA2G2A PLCG1 PLK1 PML PMS2 POLA1 POLE POMC PPARA PPARD PPARG PPARGC1A PRKAA1 PRKACA PRKCZ PRKDC PRKN PRL PRMT5 PSEN1 PSEN2 PSG5 PSMD4 PTEN PTGS2 PTPN1 PTPN6 RAC1 RAC3 RAD51 RAG2 RARA RARB RASSF1 RB1 RBBP4 RBL2 RBPJ REL RELA REV3L RFC1 RFC2 RHEB RICTOR RING1 RNASE1 ROCK1 RORA RORC RPS19BP1 RPS27A RPS6 RPS6KB1 RPTOR RUNX1 RUNX2 RUNX3 RXRA S100A4 SCARB1 SDHAF2 SENP1 SENP3 SERPINE1 SETD2 SETD7 SETDB1 SGF29 SGK1 SH2D1A SHC1 SIAH1 SIAH2 SIN3A SIRT1 SIRT2 SIRT3 SIRT4 SIRT6 SIRT7 SKP2 SLC2A1 SLC2A2 SMAD1 SMAD2 SMAD3 SMAD4 SMAD7 SMARCA2 SMARCB1 SMARCC1 SMARCD3 SMYD2 SNAI2 SOCS1 SOCS3 SOD1 SOD2 SOD3 SOX2 SOX3 SOX9 SP1 SP3 SPI1 SPRY2 SRC SREBF1 SREBF2 SRF STAT1 STAT2 STAT3 STAT5A STAT6 STK11 SUMO2 SUMO3 SUV39H1 SUZ12 TADA3 TAF10 TAF4 TAP1 TBP TCF3 TCF4 TCF7 TCF7L2 TDG TERT TFDP1 TGFB1 TGFBI TGFBR1 TGFBR2 TGM2 TGS1 TH THBS1 THRA THRB TIMP3 TLR4 TNF TNFRSF1A TNFSF10 TNIP2 TNS1 TOP1 TP53 TP53BP1 TP63 TP73 TPM1 TRIM27 TRRAP TSC1 TSC2 TSPO TUBA1A TWIST1 TYR TYRO3 UBA52 UBB UBC UBE2H UBE2I UBE2L3 UBE3A UBTF UCP1 UCP2 UCP3 USF1 USF2 USP7 VDR VHL VIM WDR5 WFDC1 WWTR1 XIAP XRCC6 YBX1 YY1 ZBTB16 ZBTB7A ZEB1 ZEB2 ZHX2
